Paper: PMC11487270
Source: Rummagene, which extracts columns of genes from supplementary tables. Genes are given as human symbols even where the study used another organism, and not in the table's order.

Column: 41467_2024_53380_MOESM4_ESM.xlsx-Figure_S3-Unnamed_1
Genes (10): GAMT NNMT MAT2A CTH GNMT PEMT MAT1A MAT2B AHCY CBS
